Paper: PMC10522983
Source: Rummagene, which extracts columns of genes from supplementary tables. Genes are given as human symbols even where the study used another organism, and not in the table's order.

Column: mmc3.xlsx-Cluster_1-Nearest_Gene_Name
Caption: the timing of the H3K27ac signal acquisition in the course of hematopoietic cell development (**Table S2**)  Table S2. Genomic coordinates and nearest genes of hematopoietic enhancers, related to Figure 1
Genes (1474): ABCA13, ABCC1, ABCC6, ABCF2, ABCG2, ABHD10, ABHD11, ABHD12, ABHD17A, ABHD3, ABL2, ABR, ACOT7, ACOT9, ACRBP, ACSF3, ACTB, ACTG1, ACTN4, ACTR2, ADAM17, ADAMDEC1, ADAMTS12, ADAMTS3, ADAP1, ADGRE2, ADGRE5, ADHFE1, ADORA2A, ADORA3, ADRB1, ADRB2, ADTRP, AFAP1L1, AFF1, AFG1L, AFMID, AGBL2, AGO1, AGPAT3, AGR3, AGTPBP1, AHRR, AK7, AKAP13, AKIRIN2, AKNA, AKR1B1, AKT1, ALAS1, ALDH3B1, ALKBH3, ALOX12, ALOX15B, ALOX5, ANGPT1, ANK3, ANKLE2, ANKRD13A, ANKRD13D, ANKRD18B, ANKRD28, ANKRD33B, ANKRD44, ANKRD9, ANTXR2, ANXA4, AP4E1, AP5B1, APBB1IP, APOA1, AQP9, ARFGAP2, ARHGAP1, ARHGAP15, ARHGAP18, ARHGAP24, ARHGAP25, ARHGAP26, ARHGAP6, ARHGAP9, ARHGDIB, ARHGEF6, ARID3B, ARMC8, ARMH3, ARPC3, ARPP19, ARRB2, ARSB, ASAP2, ASB11, ASB2, ASL, ASPRV1, ASXL2, ATAD3B, ATF7IP, ATF7IP2, ATG10, ATG4C, ATG7, ATP11B, ATP2A3, ATP2C1, ATP5PO, ATP6V0B, ATP6V0C, ATP6V1A, ATP6V1C1, ATP8A2, ATP8B4, ATXN1, ATXN7, ATXN7L1, B3GNT2, B3GNT5, B3GNT8, B4GALT3, BABAM2, BACH1, BAK1, BCKDHA, BCL11B, BCL2A1, BCL6, BCL9, BCLAF1, BCOR, BEST1, BLOC1S4, BMAL2, BMF, BMP10, BMP2K, BOLA3, BSG, BUB1, C10orf105, C10orf95, C11orf24, C16orf54, C17orf58, C18orf32, C1orf116, C1orf162, C20orf203, C22orf42, C3orf18, C4orf51, C5, C6orf132, C9orf72, CABLES1, CACNA2D1, CACNB4, CALM1, CALML5, CAMK1, CAP1, CAPG, CAPZA2, CARM1, CASP2, CASP8, CATSPERB, CAVIN2, CBR4, CCAR1, CCDC167, CCDC18, CCDC34, CCDC57, CCDC69, CCDC71L, CCDC73, CCDC86, CCL2, CCN4, CCNA2, CCND3, CCNY, CCR6, CCSAP, CD101, CD1C, CD200R1L, CD244, CD300A, CD300C, CD300LB, CD47, CD48, CD53, CD55, CD69, CD84, CD9, CD99L2, CDC42BPB, CDC42EP4, CDCA7L, CDH23, CDH26, CDH8, CDIP1, CDK2AP1, CDK5RAP3, CDKN1B, CDKN2AIP, CDKN3, CEACAM3, CEBPA, CELF2, CELSR1, CENPS, CEP152, CEP250, CEP350, CEP68, CEP97, CFAP46, CFAP90, CFLAR, CHAC2, CHRAC1, CHST11, CHST13, CHST2, CHST7, CIAO2A, CIMAP1B, CIROZ, CIRSR, CISH, CITED2, CLCN4, CLEC11A, CLEC7A, CLIC4, CLPTM1L, CMIP, CMTM5, CMTM6, CMTM7, CNNM4, CNOT6, CNST, CNTRL, COL11A2, COL23A1, COL2A1, COLGALT1, COPA, COPG1, COQ8A, CORO1A, CORO1C, CORO6, COTL1, COX5A, COX8C, CPAP, CPEB4, CPM, CPNE3, CPSF7, CPT1A, CR1L, CREB3L1, CREG1, CS, CSF3R, CSGALNACT2, CSK, CSNK1A1, CSNK1G2, CST7, CTCFL, CTNNA3, CTSB, CTSS, CTTNBP2, CUX1, CUX2, CXCL1, CXCL2, CXCL3, CXCL6, CXCL8, CXorf38, CYB5R3, CYB5R4, CYBB, CYBRD1, CYP1B1, CYP2A6, CYP2F1, CYP46A1, CYRIA, CYTH1, CYTH4, CYTIP, DAGLB, DAO, DAOA, DAPK1, DARS1, DBNL, DCAF12, DCAF4L2, DCANP1, DCLRE1C, DCSTAMP, DCTD, DCTN4, DDOST, DDX39A, DEDD2, DEGS2, DENND1A, DENND2D, DENND3, DENND4A, DGCR2, DGKD, DGKH, DHRS13, DHRS9, DHX34, DIAPH2, DIPK2A, DLG2, DMAC1, DMXL2, DNAH10, DNAH3, DNAJA2, DNAJB12, DNAJB6, DNAJC5, DNMBP, DOCK11, DOK1, DOK2, DPF2, DPH1, DSTN, DTNB, DUS1L, DUSP1, DUSP10, DUSP3, DUSP4, DUSP6, DYNC2H1, EDN2, EED, EEF2K, EEPD1, EFHC2, EFNB2, EGR1, EGR3, EGR4, EHD4, EIF1B, EIF2AK1, EIF4EBP1, ELF1, ELF2, ELF4, ELMO1, ELOVL7, EMID1, EMILIN2, ENSA, ENTREP1, EPC2, EPHA2, EPRS1, EPS15L1, EPS8L3, ERBIN, ERI1, ERLIN1, ERMP1, ERRFI1, ERV3-1, ESCO1, ETS2, ETV5, ETV6, EVI2A, EVI2B, EVL, EXOC2, EXOG, EYA3, F13A1, FAABTP, FABP7, FAH, FAM110A, FAM177B, FAM241B, FAM53A, FAM78A, FAM8A1, FAM9C, FANCG, FAR1, FASLG, FBXL4, FBXO43, FCGR3A, FERMT3, FEZ1, FGD2, FGD3, FGD4, FGF13, FGL2, FHAD1, FKBP5, FLYWCH2, FNDC10, FNDC3B, FNIP1, FOS, FOSL2, FOXN2, FOXN3, FOXO3, FRAT1, FRAT2, FRMD4B, FTH1, FTHL17, FTL, FTSJ1, FURIN, FXYD2, FXYD4, FYB1, FYN, GAB2, GABRE, GABRR2, GAD1, GADD45A, GADD45B, GADD45GIP1, GALNT2, GALNTL5, GAPT, GAREM2, GARNL3, GAS7, GATD3, GCNT1, GCSAML, GFI1, GFOD1, GFUS, GGCT, GHDC, GK, GLCE, GLIPR1, GLIPR2, GLUL, GMCL1, GMFG, GMNN, GMPR, GNA15, GNAQ, GNB4, GNLY, GOLM2, GOT2, GP1BB, GP9, GPCPD1, GPD1L, GPD2, GPHN, GPI, GPR132, GPR15, GPR20, GPR21, GPR3, GPR34, GPR65, GPR82, GPRC5C, GPX1, GRAMD2B, GRAMD4, GRB10, GRID1, GRK2, GRK3, GRK6, GRM4, GRPEL1, GSAP, GSE1, GSG1L, GSN, GTF3A, GTF3C3, GTF3C6, GUCY1A1, GZMB, H2BC11, H2BC14, H3-3A, H3-5, H3C10, H3C2, H4C11, H4C12, H4C2, HAL, HAPLN1, HAPLN4, HAT1, HAUS3, HAUS5, HAUS6, HBEGF, HCK, HCRTR2, HCST, HDGFL1, HEATR5A, HGD, HIBADH, HIC1, HIPK2, HIPK3, HIVEP3, HK1, HM13, HMG20B, HMGB3, HMGN3, HNRNPD, HNRNPF, HPCAL1, HPRT1, HPSE2, HRK, HS6ST1, HSD17B11, HSD17B4, HSH2D, HSPA5, HSPB1, HSPB7, HTR2C, HTR4, HYOU1, IARS2, ID2, IER5, IFFO2, IFNAR2, IFNB1, IFNGR1, IFNGR2, IFNW1, IGSF6, IKBKG, IKZF1, IL10RA, IL12RB1, IL13RA1, IL17RA, IL18, IL1A, IL1B, IL1R1, IL1RAP, IL22RA2, IL36R, IMP3, INHBA, INIP, INPP4A, INPP4B, INPP5A, INPP5B, INPP5D, INPP5E, INPP5F, INSIG1, INSIG2, IPCEF1, IQCB1, IQGAP2, IQGAP3, IQSEC1, IRAG1, IRAG2, IRAK1, IRAK2, IRF1, ISCA1, ISYNA1, ITGAL, ITGB1BP1, ITGB5, IVNS1ABP, JADE1, JAML, JARID2, JCAD, KAT2B, KAT6B, KATNA1, KAZN, KBTBD8, KCNAB2, KCNG2, KCNIP2, KCNK17, KCNQ5, KCTD13, KCTD15, KCTD6, KDM2B, KIAA0232, KIAA0930, KIF13A, KIF14, KIF21B, KIF2C, KIF3C, KIRREL1, KIT, KLF13, KLF15, KLF16, KLF4, KLF6, KLF9, KLHDC7B, KLHL21, KLHL33, KLRK1, KRI1, KRR1, KRT8, KSR1, KYNU, LAIR1, LAMTOR1, LAMTOR3, LAT2, LATS1, LAX1, LCP1, LCP2, LDB3, LDHD, LEPROTL1, LGALS3, LGALSL, LGMN, LGSN, LHPP, LIMD1, LIMK1, LIMS1, LITAF, LMNA, LMO2, LNPEP, LOXL1, LPIN2, LPXN, LRP5, LRRC18, LRRC32, LRRC3C, LRRFIP1, LRRN1, LRTM2, LSM10, LSM14B, LTBP4, LTV1, LY86, LYN, LYSMD2, LYST, MACF1, MAD1L1, MAF, MAFB, MAGED1, MAGIX, MAN2A1, MAN2A2, MAN2B2, MANBA, MAP1LC3B2, MAP2, MAP2K3, MAP2K5, MAP3K21, MAP3K8, MAP4K3, MAPK1, MAPK13, MAPK9, MAPKAPK3, MARK4, MARS2, MATCAP2, MATK, MAX, MBNL1, MBOAT1, MBP, MC4R, MCFD2, MCM5, MCTP1, MCTP2, MDC1, MDM4, MED13L, MEF2C, MEGF8, MEGF9, MEP1A, METAP1D, METRNL, METTL22, METTL5, MFAP3L, MFSD1, MFSD2A, MFSD2B, MFSD6, MIA3, MICAL1, MICAL2, MIEF1, MINDY1, MINPP1, MKNK1, MLF2, MLLT10, MLXIP, MMP17, MMP19, MMRN1, MN1, MNAT1, MNT, MOB1A, MOB3A, MORN3, MPC1, MPI, MPO, MPZ, MRPL15, MRPL3, MRPL4, MRPL55, MRPS10, MRPS23, MRTFA, MSL1, MTCL2, MTERF1, MTHFR, MTM1, MTPN, MTSS1, MTSS2, MTURN, MX1, MX2, MXD1, MXD3, MXI1, MXRA7, MYADM, MYB, MYBPC3, MYCBP2, MYH9, MYL10, MYL12A, MYLK4, MYO15B, MYO1D, MYO1F, MYO3B, MYO5A, MYOM1, MYOZ2, MYT1L, NABP1, NAGK, NAMPT, NANS, NCAPG2, NCAPH, NCEH1, NCF2, NCF4, NCK2, NCOR2, NCR3LG1, NECAB3, NECTIN2, NEDD9, NEK6, NFATC1, NFATC3, NFE2, NFE2L3, NFKBIA, NFKBID, NFKBIE, NGLY1, NIBAN1, NIBAN3, NIPSNAP3B, NKD1, NLRP6, NMBR, NMNAT1, NMT2, NOTCH3, NOXRED1, NPHP1, NPL, NPM3, NPVF, NR2C2AP, NR4A1, NR5A2, NRCAM, NRDC, NRDE2, NRG1, NRP2, NRSN1, NSUN7, NT5M, NTPCR, NUP160, NUP210, NVL, NYX, OAZ1, OCA2, OCEL1, OGFR, OGFRL1, OLFML2B, OR10G7, OR52N2, OR6S1, ORAI2, OSBPL11, OSBPL3, OTULINL, OXER1, P2RX1, P2RX4, P2RX7, P2RY12, P2RY2, P2RY6, PACSIN2, PAFAH1B2, PAG1, PAIP1, PARVG, PAWR, PC, PCBP1, PCBP3, PCCA, PCLAF, PCNX1, PCSK6, PCYT1B, PDCD1LG2, PDE3A, PDE8B, PDGFRA, PDGFRB, PDIK1L, PDK3, PDLIM1, PDP2, PEAK3, PF4V1, PGAM5, PGAP2, PGD, PGF, PGM2, PGRMC2, PHACTR1, PHKA2, PHKB, PHLPP1, PHYKPL, PI4K2B, PIEZO1, PIF1, PIK3AP1, PIK3R5, PILRA, PIM1, PIM2, PIP4K2A, PKHD1L1, PKM, PKN1, PLA2G15, PLAUR, PLCB3, PLCB4, PLCG2, PLD1, PLEK, PLEKHG3, PLEKHO2, PLPP1, PLPP6, PLSCR1, PLXDC2, PLXNC1, PM20D2, PMAIP1, PNKD, PNPLA6, PNRC1, POC1A, POGLUT1, POLD1, POLD3, POLG2, POPDC2, PPARGC1B, PPCDC, PPIF, PPM1L, PPP1R9B, PPP2R5C, PPP6R1, PPP6R3, PRAM1, PRDM1, PRDM15, PRDX4, PREX1, PRICKLE1, PRKCB, PRKCD, PRKCQ, PRMT2, PRMT2IP, PROB1, PROK2, PRPF40A, PRPSAP2, PRR14, PRR5L, PRSS36, PRSS8, PRTFDC1, PRUNE2, PSAP, PSD4, PSMA6, PSMC3IP, PSMG1, PSTPIP1, PSTPIP2, PTAFR, PTDSS2, PTEN, PTGS1, PTK2, PTK2B, PTMA, PTN, PTP4A2, PTP4A3, PTPN12, PTPN18, PTPN2, PTPN23, PTPN6, PTPN7, PTPRC, PTPRJ, PTPRO, PXDN, PXK, PYCARD, PYCR2, QSOX1, QTGAL, QTMAN, QTRT1, RAB10, RAB11FIP1, RAB12, RAB27A, RAB27B, RAB31, RAB33A, RAB39A, RAB40AL, RAB8B, RAC2, RACGAP1, RAF1, RALGAPA2, RAMP1, RAP1B, RAP1GAP2, RAP2A, RAPGEF1, RARA, RASA2, RASA3, RASAL1, RASAL2, RASGEF1B, RASGRP3, RASSF2, RASSF4, RASSF5, RASSF6, RBFOX2, RBM45, RBM47, RBPJ, RCAN2, RCAN3, RCOR1, RDH13, RELL1, RELT, REV1, REXO4, RFFL, RFX2, RFX3, RFXAP, RGL1, RGL4, RGS10, RGS12, RGS18, RGS9, RHAG, RHOF, RHOG, RIC1, RICTOR, RILPL2, RIN2, RIN3, RIPK2, RIPOR2, RMC1, RNASET2, RNF112, RNF125, RNF130, RNF144A, RNF168, RNF24, RNF6, RNGTT, ROCK1, RPEL1, RPL36, RPN1, RPP21, RPS24, RPS3, RPS6KA3, RPS9, RREB1, RRP12, RSAD2, RSPH1, RSPO4, RTKN2, RTL5, RTN4, RUNX1, RUNX3, RXRA, S100A8, S1PR1, SAA1, SACS, SAMD13, SAMD4A, SAMHD1, SAMSN1, SAPCD2, SASH3, SATB1, SATB2, SCAF11, SCAMP4, SCAND3, SCARB1, SCIMP, SCN2B, SCPEP1, SCRN1, SCYL1, SDC1, SDCCAG8, SDE2, SDF2L1, SDHAF1, SDHAF3, SDHB, SEC11C, SEC22B, SELENOO, SELENOT, SEMA3C, SEMA6B, SEMA6D, SERPINA1, SERPINB1, SERPINB6, SERPINF1, SERTAD2, SESN1, SESN2, SEZ6, SFMBT1, SFTPD, SFXN1, SGK1, SGSM3, SH2B2, SH2B3, SH3BGRL3, SH3BP2, SH3BP5, SH3GL1, SH3KBP1, SH3PXD2A, SH3PXD2B, SH3RF1, SHB, SIAH1, SIGLEC7, SIGLEC8, SIK1, SIN3B, SIPA1L2, SIPA1L3, SIRPA, SIRPD, SKI, SLA, SLAMF7, SLC12A6, SLC14A2, SLC16A5, SLC17A9, SLC19A1, SLC1A3, SLC22A15, SLC25A13, SLC25A19, SLC25A24, SLC25A37, SLC25A45, SLC25A47, SLC28A3, SLC2A4RG, SLC31A2, SLC35F6, SLC37A1, SLC38A1, SLC38A10, SLC39A11, SLC39A3, SLC43A2, SLC43A3, SLC45A4, SLC46A2, SLC48A1, SLC51A, SLC6A6, SLC6A9, SLC75A1, SLC7A5, SLCO3A1, SLFN13, SLX4IP, SMAD2, SMAD7, SMARCA2, SMARCD2, SMCO4, SMIM12, SMIM20, SMIM30, SMOX, SMPD3, SMURF2, SMYD3, SNAI3, SNX10, SNX15, SNX20, SORBS2, SORCS1, SORL1, SOX2, SP100, SPI1, SPIDR, SPIN1, SPINK6, SPINK8, SPMIP3, SPN, SPOUT1, SPRY1, SPSB2, SPTLC2, SRC, SRGN, SRPRB, SRRM1, SRSF12, SSH2, SSH3, SSPN, SSR1, SSTR4, ST3GAL1, ST3GAL2, ST6GAL1, ST6GALNAC6, ST8SIA6, STAB1, STAP1, STAR, STING1, STK10, STK17B, STK24, STK26, STK38L, STK4, STOM, STON2, STPG4, STXBP2, SUCNR1, SUGCT, SULT1E1, SUMF1, SUN5, SUSD1, SUSD2, SUSD6, SV2B, SYK, SYT6, TAGAP, TAL1, TAOK3, TARP, TASL, TBC1D14, TBC1D16, TBC1D31, TBC1D7, TBC1D8, TBL1X, TBXAS1, TCTN1, TDRP, TEC, TEKT2, TENT5A, TESMIN, TET2, TEX13C, TFAP2E, TFDP1, TFRC, TGFB1I1, TGFBR1, TGFBR2, TGM3, THBS1, THEMIS2, TIAM2, TIFAB, TIGD3, TIMP3, TIMP4, TKT, TLE3, TM6SF1, TM7SF2, TMA16, TMCO4, TMEM131, TMEM164, TMEM170B, TMEM176B, TMEM18, TMEM184B, TMEM222, TMEM230, TMEM39B, TMEM70, TMEM94, TMF1, TMSB4X, TNFAIP3, TNFAIP8L2-SCNM1, TNFRSF14, TNFSF8, TNIK, TNIP2, TNK2, TNRC18, TOM1, TPM4, TPTEP2-CSNK1E, TRABD, TRANK1, TREML2, TRERF1, TRIB1, TRIM58, TRIOBP, TRMU, TRNAU1AP, TROAP, TRPC6, TRPM2, TRPS1, TRPV2, TSC22D3, TSN, TSNARE1, TSPYL5, TTC7B, TTF1, TTYH3, TUBGCP3, TXN2, TXNIP, TYROBP, UBAC1, UBASH3B, UBE2D1, UBR2, UBR5, UBTF, UBXN2B, UGGT2, UIMC1, ULK4, UMAD1, UNC13D, UPB1, USP10, USP4, USP42, UST, UXS1, VAMP1, VANGL1, VAPB, VASH1, VCL, VILL, VIPR1, VPS35, VPS37C, VPS8, VSIR, VTI1B, VWA3B, WAS, WASF2, WDFY2, WDR11, WDR4, WDR45B, WDR75, WIPF1, WNK1, XCL2, XCR1, XPNPEP2, XPO6, XPR1, XRCC5, XYLT1, YPEL2, YPEL4, ZBTB16, ZBTB38, ZBTB4, ZBTB48, ZBTB7A, ZC3H12C, ZC3H3, ZC3H4, ZCCHC2, ZDHHC19, ZEB1, ZFAND2B, ZFHX3, ZFHX4, ZFP36, ZFP36L1, ZFP36L2, ZFPM2, ZFTRAF1, ZGLP1, ZKSCAN3, ZNF101, ZNF169, ZNF175, ZNF184, ZNF211, ZNF217, ZNF32, ZNF331, ZNF362, ZNF365, ZNF366, ZNF385A, ZNF418, ZNF474, ZNF485, ZNF525, ZNF552, ZNF648, ZNF691, ZNF692, ZNF750, ZNF804A, ZNF808, ZSCAN5A

Column: mmc3.xlsx-Cluster_2-Nearest_Gene_Name
Genes (1072): ABCC4, ABCC6, ABHD2, ABL1, ABR, ACAP2, ACAT1, ACOT2, ACOX3, ACSL1, ACTN4, ACTR6, ADAM17, ADAT3, ADGRE5, ADGRG5, ADK, ADRA2A, ADTRP, AFDN, AFF1, AGAP3, AGPAT2, AHR, AK2, AK3, AK7, AKAP8, AKAP8L, AKNA, ALAS1, ALG10B, ALOX15B, AMMECR1, AMPD3, ANGPT2, ANKDD1A, ANKRD33B, ANKRD36C, ANKRD40CL, ANKRD9, ANP32E, ANXA3, AP1B1, AP2A1, AP3D1, AP3M2, AP4E1, APBB2, APPL1, ARAF, ARAP1, ARF6, ARHGAP18, ARHGAP22, ARHGAP27, ARHGAP35, ARHGEF19, ARHGEF2, ARHGEF3, ARHGEF6, ARHGEF9, ARID5B, ARL15, ARL17B, ARL2, ARL6IP5, ARL8A, ARMH3, ARPC1B, ARRDC2, ASAH2, ASCC2, ATAD3A, ATF7IP, ATG16L1, ATG16L2, ATOX1, ATP1A1, ATP5ME, ATP6V0A1, ATP6V1B2, ATP6V1F, ATXN1, ATXN3, AZIN2, B3GNT2, B3GNT8, B4GALT3, B4GALT6, BABAM1, BAK1, BANK1, BANP, BASP1, BAZ2A, BCAS4, BCL3, BCL6, BCL7A, BFAR, BMF, BMP10, BORCS6, BRMS1, BRWD3, BTN3A2, BUB1, C10orf105, C12orf76, C14orf93, C1QTNF3, C1orf74, C20orf203, C4orf46, C6orf62, CALCOCO1, CALML6, CAMLG, CAPN5, CARD18, CARD19, CARD8, CARS2, CASS4, CBFA2T3, CBX4, CCDC13, CCDC42, CCDC97, CCIN, CCNA1, CCNDBP1, CCNL1, CCNY, CD163, CD163L1, CD164, CD180, CD5, CD58, CD82, CD9, CDC14A, CDC25B, CDC27, CDCA4, CDK12, CDK6, CDK8, CDKN2B, CEBPD, CEBPZOS, CECR2, CELF2, CENPS-CORT, CEP192, CERS6, CFAP126, CFAP45, CFAP74, CFLAR, CHD1L, CHD8, CHD9, CHLSN, CHORDC1, CHSY1, CIC, CISH, CITED2, CLASP1, CLCN4, CLCN5, CLDN12, CLK1, CLN5, CLPB, CLTB, CMIP, CMKLR1, CNIH4, CNOT6L, CNOT8, CNPY3, COASY, COMMD1, COMMD7, COPS3, COPS4, COPS7B, CORO1C, COTL1, COX14, COX4I2, COX5B, COX6B1, COX7B, CPEB2, CPEB3, CPEB4, CPNE5, CPNE8, CPPED1, CPQ, CPT1A, CRELD2, CSF2RB, CSK, CTF1, CTNNB1, CTNNBIP1, CTNNBL1, CTNND1, CTNND2, CTSB, CUX1, CX3CR1, CXCL2, CXCL8, CXXC1, CXorf38, CXorf58, CYCS, CYP2A6, CYREN, CYTH1, DAB2, DCAF4, DCHS1, DCUN1D4, DDB2, DDIT4, DDX31, DEGS2, DENND1A, DENND4A, DESI2, DGKH, DGKZ, DIAPH1, DICER1, DIP2B, DIPK2A, DISP1, DLG2, DLK1, DNAH17, DNAJA2, DNAJB12, DNAJB6, DNAJC21, DOCK4, DPY19L1, DPYSL2, DRC7, DRG2, DST, DTNBP1, DUSP10, DYNC1H1, ECE1, EDDM13, EDEM1, EEF2K, EFHC2, EFHD2, EFNA3, EGR3, EID1, EIF1, EIF2AK1, EIF4G3, EIF5A2, ELF1, ELF4, ELMO1, ELOC, ELOVL1, ENG, ENGASE, ENOSF1, ENSA, ENTPD1, EPB41, EPC1, EPC2, EPGN, EPHA2, EPS15L1, EPS8, EPS8L3, EPSTI1, ESR2, ETFB, ETV6, EVA1B, EVC2, EVL, EXOC1, EXOC2, F13A1, FAM222B, FAM229A, FAM241A, FAM3A, FAM50A, FAM53B, FAM78A, FAM90A26, FAM9C, FAR2, FASLG, FBF1, FBXL20, FBXL5, FBXO31, FCRLB, FEM1B, FER, FERMT3, FGF7, FGFBP3, FGL1, FHIP1B, FHL3, FLT1, FNIP2, FNTB, FOSL1, FOXK2, FOXO1, FOXO3, FOXP1, FRAT2, FRG1, FSD1L, FTO, FURIN, FXYD2, GAB2, GAB3, GABRE, GADD45A, GADD45B, GALC, GATA2, GATAD2A, GATD3, GBE1, GDF15, GFI1, GFOD1, GGA1, GGCX, GIGYF2, GINS3, GJB1, GLE1, GLIS3, GLRX2, GLS, GLYCTK, GNA15, GNAI2, GOLGA1, GPATCH1, GPHN, GPR155, GPSM2, GPX1, GPX6, GRAMD2B, GRIN1, GSTK1, GTPBP1, GTPBP8, GUCY1B1, GUK1, GYPC, H1-1, H4C16, H4C6, HAAO, HAPSTR1, HEBP1, HECA, HEG1, HELB, HERC3, HERC6, HEXIM1, HLX, HMGN2, HNRNPH1, HNRNPH3, HOMER3, HSD17B12, HSP90AB1, HSPG2, HYCC1, IDUA, IER5, IFNAR2, IFNB1, IFNGR1, IGFLR1, IGSF23, IL10RA, IL1B, IL1R1, IL1RAP, IL4R, IL6R, INF2, ING1, INKA2, INPP4A, INPP4B, INPP5A, INPP5B, INPP5D, INSIG1, INTS1, IQCE, IQSEC1, IRF1, IRF2BP2, IRF4, IRF9, ISG15, ITPKB, ITPR2, ITPRID2, ITPRIPL2, IVNS1ABP, JAK1, JMJD1C, JMJD7, JMY, JUND, KCNE3, KCNE4, KCNN1, KCNN4, KCTD20, KDM2B, KDM6A, KIDINS220, KIFAP3, KIT, KLF10, KLF13, KLF16, KLF6, KLHL12, KLHL15, KLHL22, KLHL36, KMT5A, KPNA2, KRT78, KXD1, LAMP1, LAP3, LAPTM5, LARS2, LAS1L, LBR, LCA5, LCP1, LDHD, LDLRAD4, LENG9, LEPROT, LGALS3, LIMK2, LIMS1, LMNA, LMTK3, LNPEP, LNPK, LOXL1, LPCAT2, LPIN1, LRRC17, LRRC37A, LRRC8B, LRRFIP1, LRRFIP2, LSM10, LSM4, LUC7L2, LY6E, LYL1, LYPLA2, LYSMD4, MAK, MAML3, MAN1A1, MAP3K1, MAP3K8, MAPK1, MAPK12, MAPK14, MAPK6, MAPKAPK2, MAVS, MBLAC1, MBNL3, MCL1, MCMBP, MCRIP1, MED15, MED24, MED26, MED27, MED4, MEF2C, MEGF10, MERTK, METRNL, METTL2A, METTL2B, MEX3C, MFN2, MFNG, MGA, MIB1, MIS18BP1, MLKL, MLLT1, MLX, MLXIP, MMP14, MMP15, MNAT1, MNT, MOB3A, MOV10L1, MPP1, MPV17, MPZL1, MPZL3, MRC2, MRPL15, MRPL16, MRPS35, MRTFA, MTCH2, MTHFR, MTM1, MTMR12, MTURN, MYCBP2, MYDGF, MYEOV, MYG1, MYO15B, MYOM1, MYOZ2, MYT1L, N4BP2L1, NABP1, NADSYN1, NAMPT, NARS2, NBN, NCF2, NCOA2, NCOA3, NCOR2, NCR3LG1, NDUFB11, NECAP1, NEFL, NEK2, NEK6, NEK7, NENF, NEU1, NFATC2, NFATC3, NFKB1, NFKB2, NFKBIA, NFKBIE, NFKBIZ, NINJ1, NINJ2, NLRX1, NMI, NOL6, NONO, NPTN, NR1D1, NR4A1, NR5A2, NRARP, NSMAF, NSUN6, NT5C2, NUB1, NUDT1, NUP43, NXT2, NYX, OGDH, OGFRL1, OLFML2B, OSBPL2, OSBPL8, OST4, OTUD4, OXGR1, P2RX4, P2RY1, PABPN1, PACRGL, PACSIN2, PAPOLA, PAPSS1, PARP12, PARP4, PARP6, PARVB, PCGF5, PCM1, PCNX1, PDE4D, PDLIM5, PDPK1, PDRG1, PEPD, PFKL, PGM2, PGS1, PHB1, PHC3, PHLPP1, PHLPP2, PIAS4, PICK1, PIGH, PIGT, PIK3C2B, PIK3R1, PIP4K2A, PIP4P1, PLA2G6, PLAGL1, PLAUR, PLB1, PLBD2, PLCD3, PLCL2, PLEK, PLEKHA5, PLEKHM1, PLIN2, PLK3, PLPBP, PLXDC2, PMFBP1, PMS2, PNMA2, POFUT3, POGZ, POLD3, POLR3B, POM121C, POMT1, POMZP3, PPA1, PPARGC1B, PPCDC, PPIAL4D, PPID, PPIF, PPM1D, PPP1R12A, PPP1R15A, PPP1R15B, PPP1R17, PPP1R3E, PPP5C, PRCD, PRDM10, PRICKLE1, PRIMPOL, PRKAA1, PRKACB, PRKCD, PRKX, PRMT2IP, PRPF3, PRPS1, PRPSAP2, PRR13, PRRC2B, PRSS22, PRTFDC1, PRXL2C, PSEN2, PSMB4, PSMD8, PTBP1, PTDSS2, PTP4A2, PTP4A3, PTPN18, PTPRC, PTPRE, PTPRH, PTTG1IP, PVR, PWWP2B, PXDN, QDPR, R3HDM4, RAB11A, RAB1A, RAB21, RAB31, RAB35, RAB3D, RAB43, RAB5IF, RAB7A, RAB8A, RABIF, RAC1, RAD18, RAF1, RALB, RALBP1, RALGAPA2, RALGDS, RAMAC, RANBP9, RAP2B, RAPGEF1, RARA, RASA2, RASA3, RASGRP3, RASSF2, RBBP6, RBMX2, RCBTB2, RCOR3, RCSD1, RELT, REPS1, RFLNB, RFX1, RFX8, RGL2, RGS10, RGS14, RGS20, RGS3, RHBDD2, RHOT1, RILP, RIOK3, RIPOR2, RMDN3, RNF103-CHMP3, RNF122, RNF130, RNF14, RNF213, RNF216, RNF8, RP9, RPF1, RPN1, RPRD1B, RPS6KA1, RPS6KA3, RRAGC, RREB1, RRM2, RTEL1, RTF1, RTL3, RTN4, RUBCNL, RUFY3, RUNX1, RXRA, SAP130, SAP30, SASH1, SAT1, SAXO6, SBNO2, SCAMP2, SCCPDH, SDCBP, SDCCAG8, SEC23IP, SERPINB1, SETD4, SFR1, SFXN5, SGK1, SGTA, SH2B3, SH3BGRL3, SH3BP1, SH3BP2, SH3PXD2A, SIK2, SIPA1, SIRAL2, SKAP2, SLC14A1, SLC16A7, SLC19A1, SLC22A4, SLC25A17, SLC25A20, SLC25A28, SLC25A46, SLC25A47, SLC2A4RG, SLC35E1, SLC35E3, SLC38A10, SLC41A2, SLC43A3, SLC44A2, SLC48A1, SLC5A9, SLC6A6, SLF2, SLX4IP, SMAP2, SMARCA2, SMIM12, SMYD3, SNRNP48, SNU13, SNX30, SOAT1, SPACDR, SPG7, SPRED1, SPRYD4, SPTBN1, SQOR, SRGN, SRI, SRSF5, SSBP3, SSH1, SSH2, SSR1, SSR3, SSTR4, ST18, ST3GAL1, ST3GAL2, ST6GAL1, ST6GALNAC6, ST8SIA4, ST8SIA5, STARD8, STK10, STK11IP, STK17A, STK17B, STK26, STON2, STRADA, STRBP, STX16, SUSD6, SYCP3, SYF2, SYPL1, SZRD1, TAB1, TACR2, TAF1, TAF1C, TAL1, TAMM41, TAOK3, TARBP1, TBC1D1, TBC1D12, TBC1D16, TCEA2, TCTN1, TEX2, TEX264, TEX44, TGFBR2, TGFBR3, TGIF2LX, TGOLN2, THBD, THUMPD1, TIMP3, TIMP4, TIPARP, TK2, TLE1, TLE4, TLNRD1, TMBIM4, TMCC3, TMEM127, TMEM131, TMEM134, TMEM163, TMEM165, TMEM242, TMEM273, TMEM38B, TMEM50B, TMEM62, TMEM63A, TNFRSF10C, TNFRSF14, TNFRSF1A, TNFRSF21, TNFSF13, TNIK, TNK2, TNRC18, TOB1, TOB2, TOM1, TOMM40, TOMM6, TPK1, TPP1, TRAF3, TRAFD1, TRAPPC3, TRIB1, TRIB3, TRIM21, TRIM24, TRIM25, TRIM55, TRIM8, TRIO, TRMT2B, TRPM7, TSC22D3, TSPAN5, TSPYL2, TTBK2, TTC14, TTC27, TTC7B, TTC9, TTLL11, TTYH3, TUBA1C, TUBB4A, TXN2, TXNDC17, TXNL1, TXNRD1, UACA, UBALD2, UBASH3B, UBE2A, UBE2J1, UBE2K, UBE2Q2, UBIAD1, UBP1, UBR5, UBXN11, ULK4, USP10, USP31, USP32, USP4, USP48, USP49, UST, UTP14A, UTP6, VAMP1, VAMP8, VASP, VAV1, VILL, VPS33A, VPS45, VPS4A, VPS51, VWA5A, WAS, WASF2, WBP1L, WBP2, WDR1, WDR36, WDR91, WDTC1, WIPF1, WIPI2, WNT11, WSB1, WWOX, XBP1, XXYLT1, XYLT2, YIPF1, ZBED4, ZBTB7A, ZC3H12C, ZC3H12D, ZC3H3, ZC3HAV1, ZFAND6, ZFHX3, ZFYVE26, ZMIZ1, ZMYM5, ZMYM6, ZNF106, ZNF14, ZNF155, ZNF2, ZNF217, ZNF221, ZNF222, ZNF229, ZNF256, ZNF264, ZNF268, ZNF28, ZNF292, ZNF324B, ZNF367, ZNF384, ZNF395, ZNF419, ZNF431, ZNF444, ZNF468, ZNF510, ZNF512, ZNF524, ZNF546, ZNF552, ZNF555, ZNF557, ZNF586, ZNF592, ZNF705A, ZNF718, ZNF765-ZNF761, ZNF816, ZNF845, ZNF862, ZNF888, ZP3, ZRSR2, ZSCAN9, ZSWIM9, ZXDC

Column: mmc3.xlsx-Cluster_3-Nearest_Gene_Name
Genes (833): ABCA1, ABCA4, ABCA8, ABCA9, ABHD16B, ABHD17A, ABHD2, ABL2, ACADVL, ACSM1, ACTR1B, ADA, ADCY10, ADGRF1, AFAP1L1, AGAP3, AHDC1, AHNAK, AHR, AIFM1, AKAP13, AKAP7, AKNA, AKT3, ALDH4A1, ALG10, ALOX5AP, ALS2, ALX1, AMD1, AMN1, AMZ2, ANGPT1, ANGPT2, ANK1, ANKRD42, ANXA1, AP1AR, AP4S1, AP5Z1, APC, APOO, AQR, ARB2A, ARG2, ARHGAP12, ARHGAP18, ARHGEF9, ARID5B, ARLN, ARMCX5-GPRASP2, ARNT, ARRDC2, ASH2L, ATF7IP, ATG7, ATP6V0E1, ATP6V1A, ATXN7L1, B3GAT3, BBX, BCAS3, BCAS4, BCL2L2, BCL6, BCOR, BCR, BHLHE41, BICD1, BIN1, BMP10, BMPER, BMS1, BNIP2, BTBD10, BTBD3, BTG2, BTRC, C12orf76, C16orf46, C16orf82, C19orf81, C1orf53, C3AR1, C5orf24, CA13, CABIN1, CACUL1, CALCRL, CALML4, CAMK2D, CARD18, CASP7, CASQ2, CAST, CBX7, CCDC28A, CCDC85B, CCDC9, CCDC9B, CCM2, CCN6, CCND2, CCNL1, CD28, CD2AP, CD34, CD59, CDC16, CDC42, CDC42SE2, CDCA7L, CELF1, CEP126, CEP135, CEP295NL, CFAP126, CFAP20, CFAP206, CFAP45, CFAP54, CHAC1, CHD6, CHD9, CHRNA6, CHST12, CHST5, CHSY1, CIRBP, CLASP2, CLCA2, CLDND1, CLINT1, CLIP1, CLIP2, CMTM7, CNRIP1, CNST, COL14A1, CORO6, COTL1, COX19, CPB2, CPNE8, CPPED1, CPQ, CPT1A, CREB1, CREB3, CREB3L1, CRY2, CRYZL2P-SEC16B, CSRNP1, CTNNB1, CTNNBIP1, CTSZ, CUBN, CUEDC1, CUX1, CWF19L2, CXXC5, CYREN, CYSLTR2, CYSTM1, CYTH2, DAAM1, DAB2, DAZAP1, DBR1, DCAF5, DDX47, DDX60, DEGS2, DENND1B, DENND4C, DHCR7, DIDO1, DIP2A, DLC1, DLG3, DNAH17, DPY19L2, DPYSL2, DRAM1, DRC7, DTNA, DUSP1, DYNC2LI1, DYRK1B, EAPP, EBLN1, ECH1, EDA2R, EEA1, EFNB1, EGFL6, EGFL7, EGLN1, EIF2AK2, ELF4, EMID1, EMILIN1, ENG, ENSA, EPB41, EPB41L2, EPC2, EPS15, EPS15L1, ERGIC1, ESX1, ESYT2, EVI5, EVL, EXTL3, F11R, F2R, F2RL3, FADS2, FAM156B, FAM161A, FAM180A, FAM241A, FAR2, FBXL20, FBXO31, FGF13, FGF7, FGR, FHAD1, FIGN, FIGNL2, FILIP1L, FLNA, FLYWCH1, FMNL2, FNDC3A, FNIP2, FOCAD, FOXK1, FOXN3, FOXO1, FOXO3, FOXP1, FRA10AC1, FSCN1, FSTL1, FTH1, FURIN, FZD5, G6PC1, GABARAPL1, GADD45B, GATAD2A, GCLC, GET1, GIT1, GJB1, GJC1, GMPR, GNA12, GNAI1, GNAI2, GNAS, GNAT2, GNG11, GNG2, GNG8, GNGT2, GNPNAT1, GOLGA6A, GOLPH3, GOLPH3L, GPR107, GPR143, GPR68, GPR84, GRK7, GSG1, GTF2A1, GYPC, H2BC13, H2BC17, HABP2, HACE1, HCCS, HDX, HELZ2, HENMT1, HERC1, HIVEP2, HMGA1, HMGA2, HMOX1, HNMT, HOMER3, HPN, HS3ST3A1, HS6ST1, HSD17B14, HSD17B4, HSPA1B, HSPB1, HTR2C, HUS1, HUWE1, IDS, IER2, IFFO2, IFI16, IFI35, IFITM3, IFNAR1, IFNB1, IFNGR1, IFT140, IFT57, IGF2BP3, IL1RAP, IL1RAPL2, IL36R, IMPA2, INIP, INPP4A, INPP5A, INPP5D, IPPK, IQGAP1, IQSEC1, IRF1, ISYNA1, ITGA1, ITGA4, ITGB1, ITM2B, ITPR1, ITPRIPL2, JARID2, JHY, JMJD1C, KALRN, KANSL1, KANSL1L, KAT6B, KATNAL2, KBTBD7, KCNIP2, KCTD10, KCTD14, KDM4B, KDM6B, KDR, KIFC3, KLF13, KLF2, KLF4, KLF6, KLF7, KLF9, KLHL20, KLHL24, LAPTM4A, LATS2, LCA5, LDLR, LEPROT, LGALS3, LHFPL2, LHPP, LIAT1, LIMK1, LIX1L, LMNA, LMO2, LMTK2, LONRF1, LOXL1, LPAR1, LPAR5, LRCH3, LRP1B, LRRC23, LRRC32, LRRFIP1, LSM4, LTB, LTN1, LUZP1, LYRM1, LYVE1, MACF1, MAGEB16, MAMSTR, MAP3K12, MAP3K3, MAP3K6, MAP3K8, MAPK8, MAPRE2, MARK4, MBNL2, MBNL3, MBP, MCHR1, MCM5, MCTP2, MEF2D, MELK, MEX3B, MINDY4, MKNK2, MMEL1, MN1, MOG, MORN3, MOV10L1, MPHOSPH8, MRPL15, MRPS21, MSN, MTA3, MTF2, MTHFD1L, MTMR2, MTRES1, MVB12A, MYCBP2, MYLK3, MYO5A, MYO6, MYOF, MYOZ2, NANOS3, NAPG, NAT2, NBPF8, NCOA1, NCOA4, NCOR2, NDE1, NDUFB4, NEDD9, NFIB, NFIL3, NFKBIL1, NFYC, NGDN, NHLH2, NHSL1, NIBAN2, NIFK, NIPAL2, NKIRAS2, NMNAT1, NR1D1, NR4A1, NR5A2, NRP2, NSRP1, NT5C2, NTPCR, NUFIP1, NUP214, ODF2L, ODF4, OPA3, OR2B11, OR4D9, OR8B8, OSBPL9, OST4, OXA1L, OXR1, P2RX7, P2RY1, P3H2, P4HTM, PABIR3, PAM, PARS2, PCMTD1, PCNP, PDE4B, PDGFA, PDK4, PDLIM1, PEA15, PEAR1, PEDS1, PER1, PEX11G, PGAP1, PGAP4, PGK1, PGLS, PGS1, PHACTR1, PHB1, PHF10, PHLDA1, PHYHD1, PI4K2A, PIEZO1, PIK3C2B, PIK3R1, PIM1, PIP5K1C, PKIG, PKN1, PLA2G1B, PLB1, PLCG2, PLEKHA1, PLEKHB2, PLEKHG1, PLK2, PLLP, PLS3, PLVAP, PLXNB2, PLXNB3, PMAIP1, PNKD, PNPLA8, PODNL1, POLR1A, POLR2C, POLR3GL, PPA2, PPCDC, PPIF, PPIL4, PPP1R11, PPP1R16B, PPP1R18, PPP1R35, PPP1R3E, PPP2R1A, PPP2R5C, PPP6R3, PRAG1, PRDM5, PRKCH, PRR5, PRX, PSKH2, PSMA1, PSMC4, PSME4, PTBP1, PTEN, PTGR2, PTK2, PTN, PTPRE, RAB11FIP5, RAB18, RAB3GAP2, RAB7A, RAD54B, RAI1, RALGAPA2, RANGRF, RAP2B, RARRES1, RASA3, RASGRP3, RBM47, RBMX, RC3H1, RCAN1, RCBTB2, REPIN1, REPS2, RERE, RFLNB, RGPD5, RGS12, RGS18, RGS3, RHOBTB1, RHOBTB3, RHOU, RILP, RIN2, RLIM, RNASEH1, RNF122, RP1L1, RP2, RPS16, RPSA2, RRAGB, RSL24D1, RTL5, RTL8A, RUNX1, RXRA, S100A10, S100Z, SARDH, SCAMP3, SCAMP4, SCFD1, SCML1, SCRN1, SDAD1, SDCCAG8, SDE2, SECISBP2L, SEL1L, SELPLG, SERINC5, SERPINE1, SERTAD1, SFXN3, SFXN5, SH2B3, SH3BP5, SH3TC1, SHLD1, SHQ1, SHTN1, SIGLEC6, SIPA1L2, SKI, SLAMF1, SLAMF6, SLC25A25, SLC25A26, SLC25A47, SLC27A5, SLC29A1, SLC2A3, SLC35F2, SLC38A1, SLC44A1, SLC45A4, SLC48A1, SLC5A10, SLC60A2, SLC9A9, SLMAP, SLU7, SMAD6, SMIM12, SMURF2, SMYD3, SNAPC1, SNAPIN, SNRK, SNRPC, SNU13, SNX10, SNX2, SNX32, SOD2, SORBS1, SORL1, SPAG6, SPATA16, SPATS2, SPEN, SPIDR, SPIN1, SPIRE1, SPRYD7, SPTBN1, SRF, SRI, SRSF5, SSBP2, SSBP3, SSH1, SSU72, ST14, ST3GAL1, ST3GAL2, STARD3NL, STAT5A, STAT5B, STK10, STK4, STMN1, STMP1, STON1-GTF2A1L, STX3, STX4, SUSD2, SYNGAP1, TACC1, TAF13, TAL1, TANK, TAOK2, TAOK3, TATDN3, TBC1D14, TBC1D22A, TBCE, TBPL1, TCEAL8, TCP11, TENT4B, TES, TESC, TEX44, TFE3, THEM4, TIMP1, TIMP3, TIPRL, TJAP1, TK2, TLR4, TM6SF1, TMEM17, TMEM231, TMEM235, TMEM242, TMEM43, TMEM44, TMEM67, TMEM71, TMIGD3, TNFRSF10B, TNFRSF10D, TNFRSF21, TNFRSF6B, TNFSF10, TNFSF9, TOMM20L, TOR1AIP2, TPD52L2, TPM3, TPP1, TPRG1L, TRAF1, TRAFD1, TRAK1, TRANK1, TRAPPC9, TREX1, TRIB1, TRIB3, TRIM2, TRIM38, TRIM69, TRIM71, TRIM8, TRIO, TRIQK, TSC22D1, TSEN15, TSLIG3A, TSLIG3C, TSN, TSPAN15, TSSK6, TTC12, TTC7B, TTC8, TTC9, TUBA1A, TUBA1C, TUBB6, TUBGCP3, TUT1, TWSG1, TXLNB, TXNDC2, TXNL1, TXNRD1, UBAC1, UBALD2, UBE2F, UBL3, ULK1, ULK2, UNG, UPRT, URM1, USP10, USP54, UTP25, VAPA, VASH1, VAT1, VPS18, VPS37B, WDFY2, WDR70, WEE1, WIPI1, XAF1, XIRP2, XPNPEP1, YES1, YOD1, YWHAG, ZBTB8A, ZEB1, ZHX3, ZNF184, ZNF19, ZNF20, ZNF267, ZNF287, ZNF329, ZNF391, ZNF395, ZNF397, ZNF433, ZNF451, ZNF474, ZNF487, ZNF521, ZNF524, ZNF548, ZNF580, ZNF665, ZNF669, ZNF684, ZNF692, ZNF737, ZNF763, ZNF774, ZNF778, ZNF786, ZNF83, ZP3, ZSCAN31, ZSWIM6
